Paper: PMC10111822
Gene lists read by software from the paper's tables and supplementary files (Rummagene). Names were converted to human gene symbols, whatever the organism studied; row order is not kept.

Column: 13046_2023_2663_MOESM4_ESM.xlsx-Sheet1-Table_S3_shRNA_sequences_used_in_this_study
Caption: Constitutive shCOMMD**3**  Additional file 4
Genes (11): ACVR1B, ARHGAP28, AXL, CDKN2A, DLG2, EPHA10, EVI2A, ITK, KHK, PPP2R1B, PTEN

Column: 13046_2023_2663_MOESM2_ESM.xlsx-Kinase_screen-gene_symbol
Caption: cell and puromycin selected for 3 days, followed by culturing on GFR Matrigel for **1**  Additional file 2
Genes (704): AAK1, ABL1, ABL2, ACVR1, ACVR1B, ACVR1C, ACVR2A, ACVR2B, ACVRL1, ADCK1, ADCK2, ADCK5, ADK, ADPGK, AGK, AK1, AK2, AK3, AK4, AK5, AK7, AKT1, AKT2, AKT3, ALDH18A1, ALK, ALPK1, ALPK2, ALPK3, AMHR2, ANKK1, ARAF, ATM, ATP23, ATR, AURKA, AURKB, AURKC, AXL, BCKDK, BCR, BLK, BMP2K, BMPR1A, BMPR1B, BMPR2, BMX, BRAF, BRD2, BRD3, BRD4, BRDT, BRSK1, BRSK2, BTK, BUB1, BUB1B, CALM1, CALM2, CALM3, CAMK1, CAMK1D, CAMK1G, CAMK2A, CAMK2B, CAMK2D, CAMK2G, CAMK2N1, CAMK4, CAMKK1, CAMKK2, CAMKV, CASK, CDADC1, CDC42BPA, CDC42BPB, CDC42BPG, CDC7, CDK1, CDK10, CDK11A, CDK11B, CDK12, CDK13, CDK14, CDK15, CDK16, CDK17, CDK18, CDK19, CDK2, CDK20, CDK3, CDK4, CDK5, CDK5R1, CDK5R2, CDK6, CDK7, CDK8, CDK9, CDKL1, CDKL2, CDKL3, CDKL4, CDKL5, CDKN1A, CDKN1B, CDKN1C, CDKN2B, CDKN2C, CDKN2D, CERK, CERT1, CHEK1, CHEK2, CHKA, CHUK, CIB2, CILK1, CIT, CKB, CKM, CKMT1B, CKMT2, CKS1B, CKS2, CLK1, CLK2, CLK3, CLK4, CMPK1, COASY, COMMD3, COQ8B, CPNE3, CRIM1, CRKL, CSF1R, CSK, CSNK1A1, CSNK1A1L, CSNK1D, CSNK1E, CSNK1G1, CSNK1G2, CSNK1G3, CSNK2A1, CSNK2A2, CSNK2B, DAPK1, DAPK2, DAPK3, DBF4, DCK, DCLK1, DCLK2, DCLK3, DDR1, DDR2, DGKA, DGKB, DGKD, DGKG, DGKH, DGKI, DGKK, DGKQ, DGUOK, DLG1, DLG2, DLG3, DLG4, DMPK, DSTYK, DTYMK, DUSP21, DYRK1A, DYRK1B, DYRK2, DYRK3, DYRK4, EEF2K, EFNA3, EFNA4, EFNA5, EFNB3, EGFR, EIF2AK1, EIF2AK2, EIF2AK3, EIF2AK4, ELP1, EPHA1, EPHA10, EPHA2, EPHA3, EPHA4, EPHA5, EPHA6, EPHA7, EPHA8, EPHB1, EPHB2, EPHB3, EPHB4, EPHB6, ERBB2, ERBB3, ERBB4, ERN1, ERN2, ETNK1, ETNK2, EXOSC10, FASTK, FCSK, FER, FES, FGFR1, FGFR2, FGFR3, FGFR4, FGFRL1, FGR, FLT1, FLT3, FLT4, FN3K, FN3KRP, FRK, FXN, FYN, GAK, GALK1, GALK2, GCK, GK, GK2, GNE, GOLGA5, GRK1, GRK2, GRK3, GRK4, GRK5, GRK6, GRK7, GSK3A, GSK3B, GTF2H1, GUCY2C, GUCY2D, GUCY2F, GUK1, HASPIN, HCK, HIPK1, HIPK2, HIPK3, HIPK4, HK1, HK2, HK3, HSPB8, HUNK, HUS1, IGF1R, IGF2R, IKBKB, IKBKE, IKBKG, ILK, INSR, INSRR, IP6K1, IP6K2, IP6K3, IPMK, IPPK, IRAK1, IRAK2, IRAK3, IRAK4, ITK, ITPK1, ITPKA, ITPKB, ITPKC, JAK1, JAK2, JAK3, KALRN, KCNH2, KCNH8, KDR, KHK, KIT, KSR1, KSR2, LATS1, LATS2, LCK, LIMK1, LIMK2, LMBR1, LMTK1, LMTK2, LMTK3, LRRK1, LRRK2, LTK, LYN, MAGI1, MAGI2, MAGI3, MAK, MAP2K1, MAP2K2, MAP2K3, MAP2K4, MAP2K5, MAP2K6, MAP2K7, MAP3K1, MAP3K10, MAP3K11, MAP3K12, MAP3K13, MAP3K14, MAP3K15, MAP3K19, MAP3K2, MAP3K20, MAP3K3, MAP3K4, MAP3K5, MAP3K6, MAP3K7, MAP3K8, MAP3K9, MAP4K1, MAP4K2, MAP4K3, MAP4K4, MAP4K5, MAPK1, MAPK10, MAPK11, MAPK12, MAPK13, MAPK14, MAPK15, MAPK3, MAPK4, MAPK6, MAPK7, MAPK8, MAPK9, MAPKAPK2, MAPKAPK3, MAPKAPK5, MARK1, MARK2, MARK3, MARK4, MAST1, MAST2, MAST3, MAST4, MASTL, MATK, MELK, MERTK, MET, MINK1, MKNK1, MKNK2, MLKL, MOK, MOS, MPP1, MPP2, MPP3, MST1R, MTOR, MUSK, MVK, MYLK, MYLK2, MYLK3, MYLK4, MYO3A, MYO3B, N4BP2, NADK, NAGK, NEK1, NEK11, NEK2, NEK3, NEK4, NEK5, NEK6, NEK7, NEK8, NEK9, NIM1K, NLK, NME1, NME3, NME4, NME5, NME6, NME7, NPR2, NRBP1, NRBP2, NRK, NTRK1, NTRK2, NTRK3, NUAK1, NUAK2, NUCKS1, NUP62, OXSR1, PACSIN1, PAK1, PAK2, PAK3, PAK4, PAK5, PAK6, PANK1, PANK2, PANK3, PANK4, PAPSS1, PAPSS2, PASK, PBK, PCK1, PCK2, PDGFRA, PDGFRB, PDGFRL, PDIK1L, PDK1, PDK2, PDK3, PDK4, PDPK1, PDXK, PEAK1, PFKFB1, PFKFB2, PFKFB3, PFKFB4, PFKL, PFKM, PFKP, PGK1, PGK2, PHKA1, PHKA2, PHKB, PHKG1, PHKG2, PI4K2A, PI4K2B, PI4KA, PI4KB, PIK3C2A, PIK3C2B, PIK3C2G, PIK3C3, PIK3CA, PIK3CB, PIK3CD, PIK3CG, PIK3R1, PIK3R2, PIK3R3, PIK3R4, PIK3R5, PIKFYVE, PIM1, PIM2, PIM3, PINK1, PIP4K2A, PIP4K2B, PIP4K2C, PIP5K1A, PIP5K1B, PIP5K1C, PIP5KL1, PKDCC, PKIA, PKIB, PKLR, PKM, PKMYT1, PKN1, PKN2, PKN3, PLK1, PLK2, PLK3, PLK4, PMVK, PNCK, PNKP, POMK, PRAG1, PRKAA1, PRKAA2, PRKAB1, PRKAB2, PRKACA, PRKACB, PRKACG, PRKAG1, PRKAG2, PRKAG3, PRKAR1A, PRKAR1B, PRKAR2A, PRKAR2B, PRKCA, PRKCB, PRKCD, PRKCE, PRKCG, PRKCH, PRKCI, PRKCQ, PRKCSH, PRKCZ, PRKD1, PRKD2, PRKD3, PRKDC, PRKG1, PRKG2, PRKX, PRP4K, PRPS1, PRPS1L1, PRPS2, PSKH1, PSKH2, PSTK, PTK2, PTK2B, PTK6, PTK7, PXK, RAF1, RBKS, RELA, RET, RFK, RIOK1, RIOK2, RIOK3, RIPK1, RIPK2, RIPK3, RIPK4, RNASEL, ROCK1, ROCK2, ROR1, ROR2, ROS1, RPS6KA1, RPS6KA2, RPS6KA3, RPS6KA4, RPS6KA5, RPS6KA6, RPS6KB1, RPS6KB2, RPS6KC1, RPS6KL1, RYK, SBK1, SCYL1, SCYL3, SGK1, SGK2, SGK3, SHPK, SIK1, SIK2, SIK3, SKAP1, SLK, SMG1, SNRK, SPEG, SPHK1, SPHK2, SRC, SRMS, SRP72, SRPK1, SRPK2, SRPK3, STK10, STK11, STK16, STK17A, STK17B, STK24, STK25, STK26, STK3, STK31, STK32A, STK32B, STK32C, STK33, STK35, STK36, STK38, STK38L, STK39, STK4, STK40, STKLD1, STRADA, STRADB, STYK1, SYK, TAB1, TAF1, TAF1L, TAOK1, TAOK2, TAOK3, TBCK, TBK1, TEC, TEK, TESK1, TESK2, TEX14, TGFBR1, TGFBR2, TGFBR3, THNSL1, TJP2, TK2, TLK1, TLK2, TNIK, TNK1, TNK2, TP53RK, TPD52L3, TPK1, TRIB1, TRIB2, TRIB3, TRIM27, TRIO, TRPM6, TRPM7, TSKS, TSSK1B, TSSK2, TSSK3, TSSK4, TSSK6, TTBK1, TTBK2, TTK, TWF1, TWF2, TYK2, TYRO3, UCK1, UCK2, UCKL1, UHMK1, ULK1, ULK2, ULK3, ULK4, VRK1, VRK2, VRK3, WEE1, WHR1, WNK1, WNK2, WNK3, WNK4, XYLB, YES1, ZAP70

Column: 13046_2023_2663_MOESM2_ESM.xlsx-Polarity_screen-gene_symbol
Caption: cell and puromycin selected for 3 days, followed by culturing on GFR Matrigel for **1**  Additional file 2
Genes (1486): A2M, ACAN, ACBD3, ACSL1, ACTA2, ACTB, ACTG2, ACTN1, ACTN2, ACTN3, ADAM10, ADAM12, ADAM17, ADCY1, ADCY2, ADCY4, ADCY5, ADCY6, ADCY7, ADCY8, ADCY9, ADGRA2, ADGRF5, ADGRL2, ADH1A, ADH1B, ADIPOQ, AEBP1, AGT, AGTR1, AJUBA, AKAP5, AKT1, AKT2, AKT3, ALDH1A3, ALDH1L2, ALK, ALPK2, ANAPC1, ANAPC2, ANAPC4, ANAPC5, ANAPC7, ANGPT1, ANGPTL2, ANKRD44, ANLN, ANOS1, ANTXR1, ANTXR2, AOC3, APC, APH1B, APP, AQP1, ARAF, ARFIP2, ARHGAP15, ARHGAP28, ARHGEF1, ARHGEF10, ARHGEF11, ARHGEF12, ARHGEF15, ARHGEF16, ARHGEF2, ARHGEF3, ARHGEF4, ARHGEF5, ARHGEF6, ARHGEF7, ARHGEF9, ARL6, ASPN, ATF1, ATF2, ATF3, ATF5, ATF7, ATP2A1, ATP2A2, ATP2A3, AURKA, AURKB, AURKC, AXIN1, AXIN2, AXL, BAD, BBS1, BBS10, BBS12, BBS2, BBS4, BBS5, BBS7, BBS9, BCAR1, BCL10, BCL9, BDNF, BEND6, BGN, BICC1, BIRC5, BMP10, BMP15, BMP2, BMP3, BMP5, BMP6, BMP7, BMP8A, BNC1, BRAF, BTC, BTRC, C1QBP, C1QTNF3, C1QTNF5, C1QTNF6, C1QTNF7, C1S, CA2, CABIN1, CACNA1A, CACNA1B, CACNA1C, CACNA1E, CACNA1G, CACNA1H, CACNA1I, CACNA1S, CACNA2D1, CACNA2D2, CACNA2D3, CACNA2D4, CACNB1, CACNB2, CACNB3, CACNB4, CACNG1, CACNG2, CACNG4, CACNG5, CACNG6, CACNG7, CACNG8, CALD1, CALM1, CALM2, CALM3, CAMK1, CAMK1G, CAMK2A, CAMK2B, CAMK2D, CAMK2G, CAPN2, CARD10, CARD11, CASK, CASP3, CASP9, CAV1, CAVIN1, CBY1, CCDC102B, CCDC80, CCK, CCKBR, CCL1, CCL11, CCL13, CCL16, CCL17, CCL18, CCL19, CCL2, CCL21, CCL22, CCL23, CCL24, CCL25, CCL26, CCL27, CCL28, CCL4, CCL5, CCL7, CCL8, CCN1, CCN2, CCN4, CCN6, CCNB1, CCND1, CCNE1, CCNE2, CCR1, CCR3, CCR4, CCR6, CCR7, CCR8, CCR9, CD163, CD36, CD3D, CD3E, CD3G, CD4, CD46, CD47, CD52, CD69, CD8A, CD93, CDC16, CDC23, CDC27, CDH1, CDH10, CDH11, CDH12, CDH13, CDH15, CDH16, CDH18, CDH19, CDH2, CDH20, CDH23, CDH26, CDH3, CDH5, CDH6, CDH7, CDH8, CDH9, CDKN1A, CDKN1B, CDKN1C, CDKN2B, CEBPA, CEBPB, CELSR1, CELSR3, CER1, CFD, CFL1, CFL2, CH25H, CHRDL1, CHUK, CILP, CLCA1, CLCA2, CLCA4, CLCN1, CLCN2, CLCN3, CLCN4, CLCN5, CLCN6, CLCN7, CLCNKB, CLDN1, CLEC2B, CLIC1, CLIC2, CLIC3, CLIC4, CLIC5, CLIC6, CLMP, CLNS1A, CNN1, COL10A1, COL11A1, COL11A2, COL12A1, COL13A1, COL14A1, COL15A1, COL17A1, COL18A1, COL19A1, COL1A1, COL1A2, COL21A1, COL23A1, COL24A1, COL27A1, COL2A1, COL3A1, COL4A1, COL4A2, COL4A3, COL4A4, COL4A5, COL4A6, COL5A1, COL5A2, COL5A3, COL6A1, COL6A3, COL8A1, COL8A2, COL9A2, COL9A3, COMP, COPZ2, CORIN, CPA3, CRB1, CRB3, CREB1, CREB3, CREBBP, CREG1, CREG2, CREM, CRISPLD2, CRYAB, CSF1R, CSNK1A1, CSNK1D, CSNK1G1, CSNK1G3, CTHRC1, CTNNA1, CTNNB1, CTSK, CX3CL1, CXCL1, CXCL10, CXCL11, CXCL12, CXCL13, CXCL14, CXCL16, CXCL3, CXCL5, CXCL6, CXCL8, CXCL9, CXCR3, CXCR4, CXCR6, CYP1B1, CYP26A1, CYP7B1, DAAM1, DAAM2, DAB2, DAB2IP, DCBLD1, DCHS1, DCN, DDAH1, DDR1, DDR2, DIAPH1, DIAPH2, DIAPH3, DIO2, DIPK1A, DIRAS3, DKK1, DKK2, DKK3, DKK4, DLC1, DLG1, DLG2, DLG3, DLG4, DLG5, DLL1, DLL3, DLL4, DNER, DNM3, DOCK11, DPT, DPYSL3, DRC4, DSP, DTX2, DTX3, DTX4, DVL2, DVL3, ECM2, EDIL3, EDN1, EDNRA, EDNRB, EED, EFEMP1, EFEMP2, EGF, EGFL6, EGFR, EGR1, EGR2, EIF2B1, EIF2B3, EIF2B4, EIF2B5, EIF4E, ELK1, ELL2, ELSPBP1, EMCN, ENG, ENPEP, ENPP1, EPAS1, EPB41, EPB41L1, EPB41L2, EPB41L3, EPHA1, EPHA2, EPHA3, EPHA4, EPHA7, EPHA8, EPHB1, EPHB2, EPHB3, EPHB4, EPHB6, EPOR, EPSTI1, EPYC, ERBB2, ERBB3, ERBB4, ERBIN, ERG, ETS1, EVI2A, EVI2B, EXOC1, EXOC2, EXOC3, EXOC4, EXOC5, EXOC6, EXOC8, EXOSC1, EXOSC10, EXOSC3, EXOSC4, EXOSC6, F2R, FABP4, FAM3C, FAP, FAS, FASLG, FAT2, FAT3, FAT4, FBLIM1, FBLN1, FBLN2, FBN1, FBN2, FBN3, FBXO5, FBXW7, FCGR2A, FCGR2B, FGF1, FGF10, FGF11, FGF12, FGF13, FGF14, FGF16, FGF17, FGF19, FGF2, FGF20, FGF21, FGF23, FGF3, FGF4, FGF5, FGF6, FGF8, FGF9, FGFR1, FGFR2, FGFR3, FLNA, FLNC, FLT1, FLT3, FLT4, FMO1, FMO2, FMO3, FN1, FNDC1, FOS, FOSB, FOSL1, FOSL2, FRAS1, FREM1, FREM2, FRMD6, FRZB, FSTL1, FYB1, FYN, FYRD1, FZD1, FZD10, FZD3, FZD4, FZD5, FZD6, FZD7, FZD8, G0S2, GADD45B, GAS2, GAS6, GAST, GATA4, GCFC2, GDF10, GDF15, GDF2, GDF5, GDF6, GDF9, GEM, GFER, GFPT2, GH1, GHRH, GIMAP7, GIT1, GIT2, GJA1, GJA5, GJB2, GLG1, GLI1, GLIPR1, GLT8D2, GMFG, GNA12, GNA13, GNA14, GNA15, GNAI1, GNAI2, GNAI3, GNAL, GNAS, GNAT1, GNAT2, GNAZ, GNB1, GNB2, GNB3, GNB4, GNB5, GNG11, GNG12, GNG2, GNG3, GNG4, GNG5, GNG7, GNGT1, GNGT2, GNRH1, GPC6, GPNMB, GPR119, GPR183, GPR34, GPR65, GPR68, GPSM2, GPSM3, GRB2, GRB7, GREM1, GRHL1, GRHL2, GRHL3, GRK1, GRK2, GRK3, GRK4, GRK6, GRK7, GRP, GSK3A, GSK3B, GSN, GUCY1A1, GYS1, GYS2, GZMK, HAND1, HAND2, HAPLN1, HAPLN2, HBA2, HBB, HBEGF, HDAC1, HDAC10, HDAC11, HDAC2, HDAC3, HDAC4, HDAC5, HDAC6, HDAC8, HDAC9, HDGF, HELLS, HEPH, HEXB, HGF, HGS, HIF1A, HLTF, HMGA2, HNF1A, HNF1B, HNF4A, HOXA3, HOXA5, HOXA9, HOXB4, HOXB7, HRH4, HSD17B6, HSP90AA1, HSPA4, IGF1, IGF1R, IGFL2, IKBKB, IKBKE, IKBKG, IL11, IL2, IL2RA, IL3, IL6ST, IL7R, IL9, IMPG1, IMPG2, INHBA, INSC, INSR, IRAG1, IRS1, IRS4, ITGA1, ITGA11, ITGA2, ITGA3, ITGA4, ITGA5, ITGA6, ITGA7, ITGA8, ITGA9, ITGAD, ITGAE, ITGAL, ITGAM, ITGAV, ITGAX, ITGB1, ITGB3, ITGB5, ITGB6, ITGB7, ITGB8, ITGBL1, ITPR1, ITPR2, ITPR3, JAG2, JAK1, JAK2, JAK3, JUN, JUNB, JUND, KAT2A, KAT2B, KCNK1, KCNK13, KCNK15, KCNK2, KCNK3, KCNK4, KCNK5, KCNK9, KCNRG, KCNT1, KCNT2, KCNV1, KCNV2, KCTD1, KCTD10, KCTD11, KCTD12, KCTD13, KCTD14, KCTD15, KCTD3, KCTD4, KCTD5, KCTD6, KCTD7, KCTD8, KDELR3, KDM4C, KDR, KIF13A, KIF13B, KIF20A, KIT, KITLG, KLF10, KLF4, KLF8, KLK3, KRAS, KREMEN1, KRT19, KRT8, L1CAM, LAMA1, LAMA2, LAMA3, LAMA5, LAMB1, LAMB2, LAMB3, LAMB4, LAMC2, LAMC3, LCK, LEF1, LEFTY2, LFNG, LGALS1, LGALS3, LHFPL6, LIF, LIFR, LIMK2, LIN7A, LIX1, LLGL2, LMOD1, LMTK2, LMTK3, LOX, LOXL2, LPL, LRP6, LRRC1, LRRC15, LRRC17, LRRC7, LTBP1, LTBP2, LTBP4, LUM, LY96, LYNX1, MAML1, MAML2, MAN1A1, MAP2K1, MAP2K5, MAP2K6, MAP2K7, MAP3K1, MAP3K10, MAP3K11, MAP3K12, MAP3K13, MAP3K14, MAP3K2, MAP3K3, MAP3K4, MAP3K5, MAP3K6, MAP3K7, MAP3K8, MAP3K9, MAPK1, MAPK10, MAPK11, MAPK12, MAPK13, MAPK14, MAPK4, MAPK6, MAPK7, MAPK8, MAPK9, MAPRE1, MAPRE2, MARK2, MARK3, MCF2L, MEF2A, MEF2B, MEF2D, MEGF10, MEPE, MERTK, MET, MFAP5, MGP, MICAL2, MKKS, MMP1, MMP10, MMP11, MMP12, MMP13, MMP14, MMP16, MMP17, MMP19, MMP2, MMP20, MMP23B, MMP25, MMP26, MMP27, MMP3, MMP7, MMP8, MMP9, MMRN2, MN1, MNDA, MOXD1, MPP1, MPP2, MPP4, MPP7, MRAS, MS4A1, MS4A4A, MS4A6A, MS4A7, MSN, MSR1, MSRB3, MST1R, MSX2, MT1X, MTOR, MUSK, MXRA5, MYC, MYH1, MYH10, MYH11, MYH13, MYH14, MYH15, MYH2, MYH3, MYH4, MYH7, MYH8, MYL1, MYL11, MYL2, MYL4, MYL6, MYL7, MYLK, MYO10, MYO15A, MYO1A, MYO1D, MYO1F, MYO1H, MYO3A, MYO3B, MYO5A, MYO6, MYO9A, MYO9B, NBL1, NCAN, NCK2, NCSTN, NEGR1, NET1, NEURL1, NEURL2, NEXN, NF1, NF2, NFAT5, NFATC2, NFATC3, NFATC4, NFE2L1, NFKB1, NFKB2, NFKBIA, NFKBIB, NGFR, NHERF1, NHS, NHSL2, NID1, NID2, NKX2-5, NLE1, NOS2, NOTCH1, NOTCH2, NOTCH3, NOX4, NPY, NR4A1, NR4A3, NRAS, NRCAM, NRG1, NRG2, NRG3, NRG4, NRP1, NRP2, NT5E, NTF3, NTRK1, NTRK2, NTRK3, NUDT6, NUMA1, NUMB, OCLN, OGFR, OGN, OLFML1, OLFML2B, OLFML3, OLR1, OMD, OSM, OSMR, OXTR, PAK1, PAK2, PAK4, PAK5, PAK6, PALLD, PALS1, PAPPA, PARD6B, PARVA, PARVB, PATJ, PCSK5, PDE1A, PDE1B, PDE1C, PDE2A, PDE3A, PDE3B, PDE4B, PDGFA, PDGFB, PDGFC, PDGFD, PDGFRA, PDGFRB, PDGFRL, PDLIM3, PDLIM5, PDPK1, PDPN, PECAM1, PEX2, PF4, PF4V1, PFN1, PFN2, PGF, PHLDB2, PI15, PI3, PIEZO2, PIK3C2A, PIK3C2B, PIK3C2G, PIK3CA, PIK3CB, PIK3CD, PIK3CG, PIK3R1, PIK3R2, PIK3R3, PIK3R4, PIK3R5, PIP4K2A, PIP4K2B, PIP4K2C, PIP5K1B, PIP5K1C, PKD2, PKDREJ, PLA2G10, PLA2G12A, PLA2G12B, PLA2G1B, PLA2G2A, PLA2G2E, PLA2G4A, PLA2G4C, PLA2G5, PLA2G7, PLAU, PLAUR, PLCB1, PLCB2, PLCB3, PLCB4, PLCD4, PLCE1, PLCG1, PLCG2, PLCZ1, PLIN1, PLK1, PLK2, PLK3, PLK4, PLN, PLOD2, PLPP1, PLPP3, PLPP4, PLPPR4, PLS3, PLXDC1, PMP22, PODN, POSTN, POU5F1, PPARD, PPBP, PPP1CB, PPP1R12A, PPP1R12B, PPP1R3C, PPP2CA, PPP2CB, PPP2R1A, PPP2R1B, PPP2R2A, PPP2R2B, PPP2R2C, PPP2R3A, PPP2R3B, PPP2R5A, PPP2R5B, PPP2R5C, PPP2R5D, PPP2R5E, PPP3CA, PPP3CB, PPP3CC, PPP3R1, PPP3R2, PPP4R2, PRG2, PRG4, PRICKLE1, PRICKLE2, PRKAA1, PRKAA2, PRKAB1, PRKACA, PRKACB, PRKACG, PRKAR1A, PRKAR1B, PRKAR2A, PRKAR2B, PRKCB, PRKCD, PRKCE, PRKCG, PRKCH, PRKCI, PRKCQ, PRKCZ, PRKD1, PRKD3, PROK1, PROX1, PROX2, PRRX1, PRSS23, PSEN1, PSEN2, PSENEN, PSIP1, PSMA1, PSMA3, PSMA4, PSMA5, PSMA6, PSMA7, PSMB10, PSMB2, PSMB3, PSMB4, PSMB5, PSMB6, PSMB8, PSMB9, PSMC1, PSMC2, PSMC3, PSMC5, PSMC6, PSMD1, PSMD3, PSMD5, PSMD6, PSMD7, PTCH1, PTCH2, PTEN, PTGER3, PTGIS, PTGS2, PTK2, PTK2B, PTK7, PTN, PTPA, PTPN11, PTPN21, PTPRC, PTPRD, PTX3, PYGO1, PYGO2, RAB25, RAB31, RAB5A, RAB5B, RAC1, RACK1, RAF1, RALA, RALB, RALGDS, RAP1A, RAP2A, RAP2B, RAPGEF1, RAPGEF2, RAPGEF4, RAPGEF5, RARRES2, RASA1, RBBP7, RBPJ, RCAN1, RCAN2, RCAN3, RCN3, RDX, RECK, REL, RELA, RELB, REST, RGS1, RGS16, RGS4, RHOA, RHOB, RHOC, RHOD, RHOG, RHOH, RHOJ, RHOQ, RIC8A, RIC8B, RLN1, RLN2, RND2, RND3, ROCK1, ROCK2, ROR1, ROR2, ROS1, RPS6, RPS6KA1, RPS6KA5, RPS6KB1, RRAS, RRAS2, RSPO3, RSU1, RUNX1, RUNX2, RXFP1, RXFP2, RYK, SCG2, SCN10A, SCN11A, SCN1A, SCN1B, SCN2A, SCN3A, SCN3B, SCN4A, SCN4B, SCN7A, SCN8A, SCN9A, SCNN1A, SCNN1G, SCRG1, SCRIB, SDC1, SDC2, SELL, SEMA3A, SEMA3C, SEMA4B, SEMA4G, SERPINE1, SERPINF1, SFRP2, SFRP4, SGIP1, SH3PXD2A, SH3PXD2B, SHC1, SHC2, SHC3, SHH, SHOC2, SIM2, SIN3A, SLC12A8, SLC2A3, SLC2A4, SLC35D3, SLC9A1, SLC9A2, SLC9A3, SLC9A4, SLC9A6, SMAD2, SMAD3, SMAD4, SMARCA1, SMARCA2, SMARCA4, SMARCA5, SMARCAD1, SMARCB1, SMARCC1, SMARCC2, SMARCD1, SMARCD2, SMC3, SMIM3, SMO, SMOC2, SNAI1, SNAI2, SNAI3, SORBS1, SOS2, SOX10, SOX9, SP1, SPARC, SPHK1, SPOCK1, SPOCK2, SPOCK3, SPON1, SPON2, SPP1, SRC, SRF, SRPX, STAT1, STAT2, STAT3, STAT4, STAT5A, STAT6, STAU1, STAU2, STEAP4, STK11, STK36, STRADA, STX12, STX3, STX4, STX7, STXBP3, STXBP5, STXBP5L, SUFU, SUGCT, SULF1, SUPT20H, SVEP1, SYNM, SYNPO2, SYTL2, TADA2A, TADA3, TAGAP, TAGLN, TBXT, TCF12, TCF19, TCF20, TCF21, TCF3, TCF4, TDO2, TEAD1, TEK, TESK1, TFAM, TFPI2, TGFA, TGFB1, TGFB1I1, TGFB2, TGFB3, TGFBI, TGFBR1, TGM2, THBD, THBS1, THBS2, THPO, THSD1, THY1, TIAM1, TIE1, TIMP1, TIMP2, TIMP3, TJP1, TJP2, TLN1, TLN2, TLR7, TM4SF5, TMEM119, TMEM45A, TMSB4X, TMSB4Y, TNC, TNF, TNFAIP6, TNFRSF1A, TNFSF4, TP53, TP63, TPM2, TRAF6, TRAF7, TRHDE, TRIM2, TRIM3, TRIM32, TRPA1, TSHR, TTC8, TUBA3C, TUBA4A, TUBA8, TUBB1, TUBB2A, TUBB4B, TUBB6, TUBD1, TUBE1, TUBG1, TUBGCP2, TUBGCP3, TUBGCP5, TUBGCP6, TWIST2, TYRO3, UBB, UBC, UBD, UNC13A, UNC13B, UNC13C, UNC13D, UTS2, VANGL1, VANGL2, VAV1, VAV2, VAV3, VCAM1, VCAN, VCL, VEGFA, VEGFB, VEGFC, VEGFD, VGLL3, VIM, VTN, WASL, WIF1, WNT1, WNT10A, WNT10B, WNT16, WNT2, WNT2B, WNT4, WNT5A, WNT6, WNT7B, WNT8A, WNT8B, WNT9A, XCL1, XCR1, XDH, YBX3, YWHAB, YWHAE, YWHAG, YWHAH, YWHAQ, YWHAZ, ZBTB33, ZCCHC24, ZEB1, ZEB2, ZFHX4, ZFPM2, ZNF354A

Column: 13046_2023_2663_MOESM2_ESM.xlsx-Combined_polarity_and_Kinase-gene_symbol
Caption: cell and puromycin selected for 3 days, followed by culturing on GFR Matrigel for **1**  Additional file 2
Genes (447): ACVR1, ACVR1C, ACVR2A, ACVR2B, ADAM10, ADCY1, ADCY5, ADCY8, ADK, ADPGK, AK2, AK7, AKT1, AKT2, ALDH18A1, ALK, ALPK1, ALPK2, ALPK3, AMHR2, ANAPC1, ARHGEF9, ATM, ATR, AXL, BBS1, BBS12, BMP3, BRAF, BRSK1, BRSK2, BUB1B, C1S, CACNA1A, CACNA1E, CACNG6, CALM1, CALM2, CAMK1, CAMK1G, CAMK2A, CAMK2B, CAMK2G, CAMK2N1, CAMKK1, CAMKK2, CAMKV, CAPN2, CASK, CCL1, CCL11, CCL7, CCR9, CD163, CDC42BPB, CDC42BPG, CDC7, CDH13, CDH18, CDH19, CDH20, CDH6, CDH8, CDK10, CDK16, CDK3, CDK4, CDK5, CDKL1, CDKL2, CDKL4, CDKN1A, CDKN1B, CDKN1C, CHEK1, CHEK2, CHRDL1, CILK1, CIT, CLCN5, CLDN1, CLEC2B, CLK1, CLK2, COL17A1, COMMD3, COQ8B, CPNE3, CREG1, CRIM1, CSNK1A1, CSNK1A1L, CSNK1D, CSNK1G3, CSNK2A1, CSNK2A2, CTHRC1, CYP7B1, DAB2IP, DAPK1, DBF4, DCLK1, DCLK3, DGKD, DGKI, DGKK, DGUOK, DLG2, DLG3, DMPK, DTYMK, DYRK1B, DYRK2, DYRK3, EFNA5, EGFL6, EIF2AK1, ELP1, ELSPBP1, EMCN, ENPEP, EPAS1, EPHA1, EPHA10, EPHA6, EPHB6, EPYC, ERBB2, ERN1, ETNK2, EXOSC10, EXOSC4, FBXW7, FCGR2B, FER, FES, FGF11, FLT4, FN3KRP, FOSL2, FRK, FRMD6, FSTL1, FZD1, FZD8, GCK, GEM, GNAI3, GNAS, GNB1, GNE, GPSM2, GRB2, GRK3, GRK7, GSK3A, GUCY2D, GZMK, HCK, HDAC4, HDAC9, HEPH, HIPK4, HK1, HK2, HOXB7, HSPB8, HUNK, IGF1, IGF1R, IKBKE, IL3, INHBA, IP6K2, IPMK, IRAK1, ITGA2, ITGA6, ITGA9, ITGAE, ITPR1, JAK2, JAK3, KCNH2, KCNH8, KCNK13, KCNK4, KCNK5, KCTD1, KCTD12, KCTD7, KDR, KLF10, LAMA3, LAMB4, LAMC2, LATS2, LIMK2, LMTK2, LMTK3, LRP6, LRRC15, LTK, MAGI2, MAP2K1, MAP2K5, MAP2K7, MAP3K10, MAP3K12, MAP3K2, MAP3K20, MAP3K3, MAP3K7, MAP3K8, MAP3K9, MAP4K4, MAP4K5, MAPK1, MAPK13, MAPK14, MAPK15, MAPK3, MAPK4, MAPK6, MAPK7, MAPK9, MAPKAPK2, MAPKAPK3, MAPKAPK5, MARK3, MARK4, MAST2, MAST3, MAST4, MASTL, MATK, MEF2A, MEPE, MERTK, MMP1, MMP20, MMP26, MMP3, MOS, MOXD1, MPP1, MSRB3, MTOR, MVK, MYH14, MYL1, MYL2, MYLK2, MYLK3, MYO3A, MYO3B, NAGK, NBL1, NEK1, NEK11, NEK2, NEK3, NEK4, NEK6, NEK8, NEK9, NEURL1, NF1, NME7, NPR2, NRCAM, NRG3, NTRK3, NUAK2, NUCKS1, NUP62, OLR1, PAK4, PAK6, PANK1, PAPSS2, PBK, PDGFRB, PDGFRL, PDIK1L, PDK1, PEAK1, PFKFB1, PFKFB3, PFKFB4, PGF, PGK2, PHKA2, PHKG1, PI3, PI4K2A, PI4KA, PIK3C2A, PIK3CD, PIK3CG, PIK3R1, PIM1, PINK1, PIP4K2A, PIP4K2B, PIP5K1A, PIP5K1B, PKN1, PKN2, PLCB2, PLCD4, PLK3, PLK4, PLN, PNCK, POMK, PPP2CB, PPP2R1B, PPP2R5C, PPP3CA, PPP3R1, PRKAA1, PRKACA, PRKAG1, PRKAG3, PRKAR2A, PRKCB, PRKCD, PRKCG, PRKCH, PRKCQ, PRKCSH, PRKCZ, PRKD1, PRKD2, PRKD3, PRKG2, PRKX, PRP4K, PRPS2, PSEN2, PSKH2, PSMA1, PTK2B, PXK, RAB5A, RAF1, RALA, RALB, RALGDS, RAP2A, RAPGEF5, RARRES2, RHOD, RIOK2, RIOK3, RIPK1, RIPK2, RIPK3, RNASEL, RND2, ROR1, ROR2, RPS6, RPS6KA2, RPS6KB2, RSU1, RYK, SCG2, SCN2A, SCNN1G, SCYL3, SELL, SGK1, SGK2, SGK3, SHC2, SIK1, SIK2, SIM2, SIN3A, SLC9A6, SLK, SMARCC1, SMG1, SNAI3, SPHK1, SRC, SRF, SRMS, SRP72, SRPK1, SRPK2, STAU2, STK10, STK11, STK3, STK32A, STK32C, STK38, STK40, STRADB, STX7, STXBP5L, STYK1, TAB1, TAF1, TAF1L, TBCK, TBK1, TEK, TESK1, TESK2, TEX14, TGFBR1, TJP2, TLK2, TLN2, TNC, TNFAIP6, TNIK, TNK1, TP53RK, TRIB3, TSSK1B, TSSK6, TUBB1, TUBB2A, TUBGCP6, TWF1, TWF2, TYRO3, ULK1, ULK3, ULK4, VCAM1, VCAN, VCL, VRK1, VRK2, WHR1, WNK1, WNK2, WNK3, WNT16, ZAP70, ZEB1
